Paper: PMC11492505 (part 2 of 2)
Gene lists read by software from the paper's tables and supplementary files (Rummagene). Names were converted to human gene symbols, whatever the organism studied; row order is not kept.

Column: 40478_2024_1871_MOESM4_ESM.xlsx-Table_S6-gene
Genes (1309): ABCA2 ABCA6 ABCC4 ABCE1 ABHD2 ABHD3 ABHD5 ABTB2 ACADVL ACAP3 ACER2 ACP7 ACSL3 ACSS1 ACSS3 ACTB ACTG1 ACTN1 ACTR3C ADA ADAM12 ADAM15 ADAM19 ADAM22 ADAM32 ADAMTS18 ADAMTSL3 ADARB2 ADGRB2 ADGRL3 ADI1 ADORA1 AFAP1 AFAP1L2 AFF3 AGMO AGO1 AHCTF1 AHDC1 AHSA1 AJAP1 ALDOA AMZ1 ANKRD18A ANKRD36B ANKRD37 ANKRD6 ANKRD7 ANO2 AOAH AP5M1 APBA2 APC2 APCDD1 APLN APLP1 APLP2 APOD ARF1 ARFGAP1 ARGLU1 ARHGAP12 ARHGAP20 ARHGAP24 ARHGAP5 ARHGEF3 ARHGEF37 ARL17B ARL3 ARL4A ARL6IP4 ARL8A ARMC1 ARPP19 ARPP21 ARRB1 ARRDC2 ART3 ASAP1 ASNS ASPNAT ASXL1 ATF4 ATG4B ATP13A1 ATP1B3 ATP2B1 ATP2B4 ATP2C1 ATP5MK ATP6V0E2 ATP6V1E1 ATP8A2 ATPSCKMT AUP1 AVEN AVL9 B2M B4GAT1 BAG2 BAG3 BAG4 BAIAP2L2 BANP BCAN BCAT1 BCL2 BCL2L14 BCL6 BDH2 BEST3 BEX1 BIN1 BMP7 BNIP3L BOK BRD8 BRINP2 BRMS1L BSG BTBD8 C11orf96 C18orf54 C21orf91 C2orf69 C9orf153 C9orf78 CAB39L CABCOCO1 CACNA1D CACNA1E CACNG5 CACYBP CADM2 CALM2 CALN1 CALR CALY CAMK2B CAMK2D CAP2 CAPN9 CAPRIN1 CAPS CARNS1 CARS1 CASP7 CAV1 CAV2 CBR1 CCDC121 CCDC149 CCDC47 CCDC62 CCDC82 CCK CCND1 CCNL2 CCP110 CCT2 CCT3 CCT4 CCT5 CCT6A CD200 CD63 CD81 CD82 CD9 CDH18 CDH19 CDH4 CDH8 CDK14 CDK2AP2 CDK5RAP3 CDK6 CDKL1 CDKL2 CDKN1B CDKN2C CEBPZ CELF2 CEMIP CEND1 CENPP CENPX CEP78 CERCAM CERS6 CFAP161 CHCHD2 CHDH CHN1 CHORDC1 CHPT1 CHRM5 CHRNA5 CHST1 CHST3 CIAO2B CIRBP CIT CKB CLCA4 CLDN11 CLK1 CLOCK CLU CLVS1 CNDP1 CNP CNTLN CNTN3 CNTN6 CNTNAP2 CNTNAP4 COL16A1 COL18A1 COL9A3 COLEC12 COPB2 CORIN CORO2B COX15 COX19 COX4I1 COX5B COXFA4 CPB1 CPE CPOX CPXM2 CR1 CRACD CRB1 CRB2 CREBZF CRISPLD1 CRTC2 CSMD1 CSMD2 CSMD3 CSNK1E CSPG5 CST3 CSTB CTNNA2 CTNNA3 CTNND1 CTSO CXCR4 CXXC5 CYB5D2 CYBRD1 CYFIP2 CYLD CYP39A1 CYP51A1 DACH1 DAZAP1 DBI DCC DCLK1 DCTN1 DDIT4 DDR1 DDT DDX17 DDX24 DDX39A DDX39B DDX3Y DDX5 DDX54 DEAF1 DECR1 DEDD2 DENND2A DENND4B DERA DGKB DHCR24 DHPS DHX15 DIPK2B DIRAS1 DKK3 DLST DMAP1 DMGDH DNAJA1 DNAJA4 DNAJB1 DNAJB14 DNAJB2 DNAJB4 DNAJB6 DNAJC1 DNM1 DNTTIP2 DOCK2 DOCK5 DPP10 DPP7 DPP8 DPY19L1 DPYSL5 DSCAM DTX4 DUSP1 DUSP26 DYNLL1 EDIL3 EEF1A2 EEF2K EEFSEC EFCAB7 EFHB EFHD1 EGR1 EHD3 EHD4 EID1 EIF1 EIF1AY EIF1B EIF2S2 EIF4A2 EIF5 ELOA ELOVL2 ELOVL6 EMILIN2 EML1 EML5 ENO2 ENO4 ENPP6 ENSA EPB41L4B EPHA10 EPHA3 EPHB2 EPHB6 EPN2 ERAP1 ERBIN ERGIC3 ETV5 EVI2A EXT1 EYA4 EYS FADS1 FADS2 FAM135B FAM13A FAM13C FAM161B FAM171B FAM20C FAM50A FANCM FAP FAR2 FARSB FAU FBLN2 FBXL16 FBXO15 FBXO2 FBXO28 FBXO36 FBXW5 FCSK FERMT3 FGFR1 FGFR3 FIGN FILIP1L FKBP2 FKBP4 FKBP5 FKBP8 FLII FLNB FMN1 FMNL3 FOS FREM2 FRK FRMPD4 FSCN1 FTCD FTCDNL1 FTH1 FTL FUT9 FXR1 G3BP1 GABBR2 GABRB2 GADD45B GALNT1 GALNT18 GALNT6 GALNT7 GAREM2 GATD3 GCNA GDI1 GGA2 GIGYF1 GINM1 GIPC1 GIPC2 GIPR GJB1 GK5 GLB1 GLCCI1 GLCE GLIPR2 GLRA2 GLRB GNA14 GNB2 GNG7 GNPTAB GOLGA8A GOLGA8B GPAA1 GPC1 GPC5 GPHRB GPNMB GPR146 GPR75-ASB3 GPR88 GPS1 GPX4 GRAMD2B GREM1 GRIA4 GRID2 GRK5 GSAP GTF2H2 GTPBP6 GUCD1 GUCY1A2 GUK1 GULP1 H1-4 H2AC6 H2AJ H2AX H2AZ2 H3-3B H4C3 HAPLN2 HCN2 HDAC4 HDAC9 HELLS HEPACAM HEPN1 HFM1 HHATL HIBCH HID1 HIF3A HINT3 HLA-A HLA-C HLA-DMA HMGA1 HMGB1 HMGN1 HNRNPA2B1 HNRNPL HS1BP3 HS3ST1 HS6ST1 HS6ST3 HSD11B1 HSP90AA1 HSP90AB1 HSP90B1 HSPA1A HSPA1B HSPA4 HSPA4L HSPA5 HSPA6 HSPA8 HSPB1 HSPD1 HSPE1 HSPE1-MOB4 HSPH1 HTATIP2 HTRA1 HUNK HYOU1 ICA1L IDS IFIT1 IKZF2 IL17RB INF2 INO80D INPP5F INSR INSYN2A INSYN2B INTS11 IP6K3 IQCJ-SCHIP1 IRAK2 IRS2 ITGA2 ITGAV ITGB3BP ITGB5 ITGB8 ITM2A ITM2C ITPK1 ITPR1 JADE3 JAKMIP3 JDP2 JMJD6 JOSD2 JPH1 JUN JUND KANK1 KANK4 KANSL1L KANSL2 KANTR KAT2A KATNAL1 KAZN KCND2 KCNF1 KCNH1 KCNIP3 KCNIP4 KCNJ3 KCNJ6 KCNK10 KCNMA1 KCNQ5 KCNS3 KCTD17 KCTD4 KDM5A KDM5D KHDC1 KIAA1217 KIAA2013 KIF19 KIF25 KIF5A KIF6 KIRREL3 KLF13 KLF9 KLHL14 KLHL21 KLHL32 KLHL7 KLRC4-KLRK1 KLRD1 KLRG1 L3MBTL4 LAMA2 LAMTOR4 LARS1 LDHA LDLRAD3 LDOC1 LENG8 LEPR LETMD1 LGALS1 LGI3 LGR4 LGR5 LHFPL2 LHFPL3 LIMA1 LINGO1 LNX1 LONRF2 LRATD2 LRP1 LRP1B LRP2 LRP4 LRPAP1 LRRC1 LRRC7 LRRCC1 LRRTM2 LRRTM3 LRRTM4 LSM7 LTBP1 LUC7L LURAP1L LYRM4 MACROH2A2 MAFF MAIP1 MAK MAML2 MAN1A1 MAN2C1 MAP1A MAP1LC3A MAP2 MAP2K4 MAP2K7 MAP6 MAPK8IP3 MAPT MARCKSL1 MAT2A MAZ MBOAT1 MBOAT7 MBTPS1 MCAM MCF2L MCL1 MDGA2 MED10 MED4 MEIS2 MET METTL21A MGLL MIB1 MICOS13 MID1IP1 MIDN MKNK2 MMS22L MND1 MOB1B MOB4 MORC4 MPPED1 MPZL1 MRAS MRE11 MRFAP1 MRPL18 MRPS6 MSH6 MSL1 MSRA MT-ATP8 MT-CO1 MT-CO2 MT-CO3 MT-ND1 MT-ND2 MT-ND3 MT-ND4 MT-ND4L MT-ND5 MT2A MT3 MTA1 MTBP MTFR1 MTHFD1 MTREX MTSS2 MTURN MTUS1 MUSK MVB12B MXD4 MXI1 MYEF2 MYH15 MYL11 MYLK MYO7A MYRFL MYRIP NAA16 NAA50 NAALAD2 NAV3 NBPF3 NCALD NCAPG2 NCBP3 NDRG4 NDST4 NDUFA6 NDUFAB1 NDUFB10 NDUFB7 NDUFC2 NDUFS6 NDUFS7 NDUFS8 NDUFV1 NECTIN3 NEDD1 NEDD4 NEDD4L NEFL NEFM NEGR1 NEK11 NEK6 NELFB NELL1 NES NEU4 NEXN NFASC NFAT5 NFKBIA NFKBIZ NFRKB NGFR NICOL1 NKAIN2 NKAIN4 NKD1 NKX6-2 NLGN4Y NLRC5 NMNAT3 NOMO3 NOPCHAP1 NOS1 NOTCH1 NOX4 NPIPA1 NPIPB15 NPTX1 NPTX2 NR4A2 NRG1 NRG3 NRGN NRP2 NRSN1 NRXN1 NRXN2 NRXN3 NTNG2 NTRK3 NUDT12 NUDT6 NUF2 NUFIP2 NUP210L NUP85 NUPR1 OAZ1 OLFM2 OLIG1 OLIG2 OPALIN OR7C1 OSBPL1A OSBPL3 OSGIN1 OXR1 OXTR P2RY14 P3H2 P4HA2 P4HTM PABPN1 PAK5 PARK7 PARP2 PCBP2 PCBP3 PCBP4 PCDH11Y PCMTD2 PCNT PCP4 PCSK1N PDE10A PDE1A PDE2A PDE4DIP PDE5A PDE6B PDE8A PDE9A PDIA2 PDK4 PDLIM3 PDXK PDZD2 PDZRN3 PDZRN4 PEA15 PER1 PEX39 PFDN2 PFDN5 PFKL PFN1 PGAP1 PGRMC1 PGS1 PHAX PHB2 PHF1 PHPT1 PHYHIP PI16 PIBF1 PIDD1 PIEZO2 PIGC PIGH PIM3 PINK1 PKM PLCB1 PLCL2 PLEKHA6 PLEKHA7 PLEKHG4B PLEKHH2 PLOD1 PLOD3 PLPP2 PLPP4 PLPPR1 PLPPR2 PLPPR5 PLXND1 PMEPA1 PMP2 PMS2 PNISR PNLDC1 PNPLA6 PNPO POLR2B POLR2F POU3F3 POU6F2 PPDPF PPFIA1 PPFIBP2 PPIB PPID PPM1E PPM1K PPP1R14A PPP1R15B PPP1R1B PPP4R2 PPP6R1 PRDM6 PRDX1 PRDX3 PREX2 PRKAR2A PRKCSH PRKD1 PRKX PRMT1 PRR12 PSAP PSAT1 PSMB6 PSMC3 PSMD10 PSRC1 PTGDS PTGES3 PTN PTOV1 PTPN5 PTPRT PWWP3B QDPR QRICH2 QTRT1 RAB11B RAB27A RAB33A RAB39A RAB3A RABAC1 RABGAP1 RABL2A RAD50 RAI14 RANBP2 RAPGEF1 RAPGEF3 RAPGEF4 RAPGEF5 RARRES2 RASGEF1B RASGRF1 RASGRF2 RBAK-RBAKDN RBBP5 RBFOX1 RBM23 RBP1 RBP7 RCC1 RCL1 RELA RELL1 RELN RGS11 RGS7 RHBDL3 RHOBTB1 RHOBTB3 RHOT2 RHOU RIGI RIPOR3 RNASE1 RNF128 RNF139 RNF146 RNF152 RNF216 RNF6 RNH1 ROBO2 ROGDI ROR1 RORA RPH3A RPL10 RPL10A RPL11 RPL12 RPL13 RPL13A RPL14 RPL18 RPL19 RPL21 RPL22 RPL23A RPL28 RPL3 RPL32 RPL34 RPL36 RPL37A RPL4 RPL7A RPLP1 RPLP2 RPN1 RPS10 RPS11 RPS12 RPS15 RPS18 RPS19BP1 RPS27 RPS27A RPS28 RPS4X RPS4Y1 RPS5 RPS6KB2 RRAGD RRM1 RSBN1 RSRC2 RTN3 RXRA RYR2 S100A6 S100B SAMD4A SAMHD1 SAMTOR SAT1 SBF1 SC5D SCAMP3 SCAMP4 SCARB2 SCART1 SCG3 SCN2B SCN4B SDC3 SDK2 SEC11C SEC61A1 SECISBP2 SELENOH SELENOP SEMA3B SEMA3E SEMA4B SEMA5A SERINC5 SERPINB9 SERPINH1 SERTAD2 SESN3 SETBP1 SEZ6L2 SFRP1 SGCD SGCZ SGK1 SGK3 SGTA SH3BGR SH3BGRL3 SH3BP5 SH3GLB2 SH3PXD2B SH3RF3 SHISA6 SHMT1 SHROOM1 SIRT2 SLC10A1 SLC16A4 SLC22A17 SLC25A18 SLC25A29 SLC25A36 SLC25A4 SLC25A48 SLC26A3 SLC26A7 SLC27A1 SLC27A6 SLC2A1 SLC2A13 SLC30A10 SLC35F3 SLC36A1 SLC38A1 SLC38A2 SLC39A11 SLC39A6 SLC3A2 SLC4A1AP SLC4A8 SLC5A11 SLC66A2 SLC66A3 SLC6A6 SLC7A1 SLC7A11 SLC7A14 SLC7A5 SLC9B2 SLIT2 SMAD9 SMIM19 SNAP23 SNAP25 SNCB SNCG SNRNP70 SNRPD3 SNRPF SNTG1 SNX12 SNX19 SNX3 SNX31 SOD1 SORBS1 SORBS3 SORCS1 SORCS2 SORL1 SOX5 SPACDR SPARC SPARCL1 SPATA22 SPATS2L SPEF2 SPHK2 SPINT2 SPR SPRED1 SPRED2 SPRY2 SQSTM1 SRI SRSF12 SRSF6 SSU72 ST13 ST3GAL2 ST3GAL6 ST6GALNAC3 ST8SIA5 STAG3 STAT2 STAT6 STEAP1B STIP1 STK31 STK32B STMN1 STMN2 STMN4 STN1 STON2 SUGT1 SULT4A1 SV2B SYN3 SYNDIG1 SYNE1 SYNJ2 SYNM SYNPO2L SYT1 SYT11 SYT14 SYT9 TAC1 TAFA5 TAGLN3 TALDO1 TANC1 TAP1 TARS1 TATDN3 TBC1D12 TBC1D8 TBCB TBCD TCF25 TCF7L1 TCP1 TENT4B TET1 THAP2 THBS2 THY1 TIAM1 TIMM44 TJAP1 TLE4 TLE5 TMBIM6 TMED10 TMEM128 TMEM129 TMEM132B TMEM132C TMEM140 TMEM163 TMEM178A TMEM18 TMEM208 TMEM235 TMEM259 TMEM273 TMEM59L TMEM70 TMF1 TMOD1 TMPRSS5 TMSB10 TMSB4X TMT1A TNFSF13B TNIK TNK2 TNS3 TOB2 TOGARAM2 TOMM7 TOX3 TPM4 TPP1 TPR TPTEP2-CSNK1E TRAF4 TRAM1L1 TRAPPC2L TRDMT1 TREH TRHDE TRIM13 TRIM16 TRIM26 TRIM37 TRIQK TRMT112 TRO TRPM3 TRPM6 TSC1 TSHZ1 TSPAN11 TSPAN7 TSPO TSPYL4 TTC19 TTC21B TTC6 TTC7B TTC8 TUBA1A TUBA1B TUBA1C TUBB2A TUBB2B TUBB4A TXN TXNIP TYMS UBALD2 UBB UBC UBE2B UCHL1 UGCG ULK3 UNC80 UPF3A USH1C USP11 USP43 USP54 USP9Y USPL1 UST UTP23 UTY VEGFA VSTM2B WASF1 WDR36 WDR6 WIF1 WSB1 WWC2 XKR6 XPO1 XRRA1 XXYLT1 XYLT2 YARS2 YPEL3 ZBTB11 ZBTB16 ZBTB40 ZCCHC14 ZCCHC2 ZDBF2 ZDHHC11B ZDHHC20 ZDHHC9 ZFAND2A ZFHX3 ZFP36 ZFPM2 ZFY ZFYVE16 ZIC1 ZMIZ1 ZMYND8 ZNF195 ZNF202 ZNF276 ZNF365 ZNF397 ZNF483 ZNF516 ZNF614 ZNF621 ZNF644 ZNF736 ZNF793 ZNF83 ZNF891 ZPBP ZSWIM8 ZYG11B
